Gene lists read by software from the paper's tables and supplementary files (Rummagene). Names were converted to human gene symbols, whatever the organism studied; row order is not kept.

Genes (6): CD8A, TNFRSF4, CD8B, LAG3, CD69, HAVCR2
Column: elife-53008-supp3.xlsx-Sheet1-Gene_symbol
Caption: T.cells.CD8.Active and T.cells.CD8.Exhausted using the average expression of all the T.cells.CD8 labeled as ‘Active’/‘Exhausted’ (**Supplementary file 3**)  Gene expression signatures for the T.cells.CD8.Active and T.cells.CD8.Exhausted cell types

Genes (5): CD69, HAVCR2, LAG3, CD8A, TNFRSF4
Column: elife-53008-supp2.xlsx-Sheet1-Protein
Caption: transcription factors encoding for these proteins found in the TCGA-SKCM dataset are summarised in **Supplementary file 2**  Transcription factors selected to represent the proteins used to calculate the activation score

Genes (23): IRF8, SDC1, CD8A, GBP1, CD68, HAVCR2, CD274, CD69, LAG3, CXCL13, NCAM1, BCL6, FOXP3, CD4, PDPN, MYC, MX1, TNFRSF4, TAP2, IRF4, PRDM1, THBD, IL3RA
Column: elife-53008.nxml--Protein
Caption: and antibody removal via a detergent and a reducing agent. Unconjugated primary antibodies (see **Table 2**)  Multiplex antibody panel descriptionCD4HLA-DRTAP2CD141MYCFOXP3MX1LAG3PD-L1CD1aCD123Phospho-Stat1CD20CD1cPRDM1S100ABCD56Ki-67LysozymePD-1TIM3CXCL13OX40IRF4cMAFBCL6CD16CD68p16MelanApodoplaninCD69CD3GBP1LangerinIRF8CD8CD138

Paper: PMC7053517
